Paper: PMC5985295
Gene lists read by software from the paper's tables and supplementary files (Rummagene). Names were converted to human gene symbols, whatever the organism studied; row order is not kept.

Column: fimmu-09-01135.nxml--Type_TFBS
Caption: or in multiple copies, in either orientation with (minor) consensus sequence variations (AGTTTCN2TTTCN; Table **1**)  ISRE and GAS sequences of known ISGsISREGG-TTT-CG-TTT-CTAG-TTT-CA-TTT-CTISG15GG-TTT-CCC-TTT-CCIFIT1IFIT2IFIT3AG-TTT-CAC-TTT-CCTG-TTT-CAG-TTT-CCUSP18GC-TTT-CGT-TTT-CCOAS1OAS2OAS3GC-TTT-CAG-TTT-CGOASLISG20GAS–SOCS3ICAM1IRF1ISRE/GASCT-TTT-CGG-TTT-CCSTAT2CA-TTT-CTC-TTT-ATIRF9IFITM1BST2TAP1SOCS1AC-TTT-CAG-TTT-CTIFI35HLA-GZC3HAV1AIM2bTRIM69b
Genes (24): AIM2 BST2 HLA-G ICAM1 IFI35 IFIT1 IFIT2 IFIT3 IFITM1 IRF1 IRF9 ISG15 ISG20 OAS1 OAS2 OAS3 OASL SOCS1 SOCS3 STAT2 TAP1 TRIM69 USP18 ZC3HAV1
